Paper: PMC11445182
Source: Rummagene, which extracts columns of genes from supplementary tables. Genes are given as human symbols even where the study used another organism, and not in the table's order.

Column: fphar-15-1449178.nxml-TABLE_1-List_of_primers_for_qRT-PCR
Genes (5): CTSB CTSD LAMP2 LIPA MAP1LC3B
